Paper: PMC12680693
Source: Rummagene, which extracts columns of genes from supplementary tables. Genes are given as human symbols even where the study used another organism, and not in the table's order.

Column: 12272_2025_Article_1581.nxml-Table_1-CYP_family
Genes (12): CYP17A1 CYP19A1 CYP21A2 CYP24A1 CYP26A1 CYP27A1 CYP46A1 CYP51A1 CYP7A1 PPIF PTGIS TBXAS1
